Source: Rummagene, which extracts columns of genes from supplementary tables. Genes are given as human symbols even where the study used another organism, and not in the table's order.

Genes (6): ADAMTS5, CD14, FGF19, SASS6, SFRP1, UGT8
Column: Table1.xlsx-Table_S3-Unnamed_288

Paper: PMC13260346
